Paper: PMC6449927
Source: Rummagene, which extracts columns of genes from supplementary tables. Genes are given as human symbols even where the study used another organism, and not in the table's order.

Column: mco-10-05-0497.nxml--Positive_correlations
Caption: positive/negative correlations with ECT2 were identified via extensive gene correlation analysis of breast cancer (**Table III**)  The top 10 positive and/or negative genes correlated with ECT2GenePRINSCDK1SMC4CENPWCLPSL1CEP55RPL39P5MELKRFC4RRM2
Genes (8): CDK1, CENPW, CEP55, CLPSL1, MELK, RFC4, RRM2, SMC4
